Source: Rummagene, which extracts columns of genes from supplementary tables. Genes are given as human symbols even where the study used another organism, and not in the table's order.

Genes (7): CD4, CD80, CD83, CD86, CD8A, IL7R, TFRC
Column: mmc1.pdf-0-Antigen; mmc11.pdf-58-Antigen

Genes (458): AARS1, ABHD17C, ABHD6, ACAT2, ACSBG1, ADAM9, ADM5, ADRM1, AFG3L2, AGRN, AHI1, AIM2, ALDOA, ALG14, ANAPC1, ANAPC11, ANKRD9, APOO, ARL13B, ARMC9, ATP1B3, ATP6V1C2, AURKA, B3GALT6, BAG2, BASP1, BEGAIN, BLM, BLTP3B, BMP6, BMS1, BOP1, BRMS1L, BTG3, BYSL, C11orf24, CALR, CAMK2N2, CCDC34, CCDC47, CCDC6, CCL3, CCL3L3, CCL4, CCL4L2, CCT8, CD40LG, CDC123, CDC25C, CDC6, CDC7, CDCA2, CDCA5, CDK1, CDK2, CDK6, CDT1, CENPI, CENPO, CENPP, CENPW, CENPX, CEP15, CEP83, CETN3, CFAP157, CFAP20, CHCHD10, CHCHD2, CHLSN, CHPF, CHRNA3, CHRNA5, CHUK, CISD1, CKAP2L, CLDND2, CLSPN, COPG2, CPXM1, CREM, CTH, CTNNA1, CXCL13, CYP51A1, DCAF13, DCLRE1B, DCUN1D5, DDX1, DDX10, DDX11, DENND2B, DHCR24, DHX33, DHX9, DIAPH3, DLAT, DNAAF5, DNAJC12, DOHH, DPH3, DTL, DUSP14, DYNC2I2, DYNC2LI1, E2F6, E2F7, ECT2, EEF2KMT, EIF2B3, EIF2S2, EIF4EBP1, EIF5B, ELOC, EPB41L2, ESF1, ESPL1, ETF1, EVI5, EXO1, EXOSC4, F5, FADS2, FAM111B, FAM222A, FANCD2, FANCD2OS, FARSA, FASN, FBXO45, FDX2, FH, FLT1, FOXRED2, G0S2, GADD45GIP1, GALE, GAR1, GART, GDF9, GEMIN5, GFM1, GINS1, GINS3, GLA, GLB1L2, GLIS3, GMNN, GMPS, GNAI1, GNL2, GNPDA1, GOT1, GRHL1, GTF2F2, GZMH, HACD3, HAT1, HBS1L, HCCS, HDAC2, HECTD2, HJURP, HMGCS1, HOMER1, HS6ST1, HSD17B12, HSPA14, HSPA4, HSPBP1, IDH3A, IER3, IKBIP, IL12RB2, IL13, IL1RAP, IL2, IL31, IL4, IMP4, INSM1, IPO11, IPO7, IQGAP3, ITPRIPL2, JPT2, KCNK5, KHSRP, KIF18B, KIF1A, KIF21A, KIF2C, KIRREL2, KLC3, KNL1, KNOP1, KPNB1, L2HGDH, LAMA5, LAMB3, LAP3, LARP4, LARS2, LHFPL6, LIF, LMNA, LRRC42, LRRC59, LRRCC1, LSM2, LSM5, LTV1, MAD2L2, MALSU1, MAP3K20, MAST2, MASTL, MBOAT7, MCM10, MCUR1, METTL2A, MEX3D, MLH1, MMACHC, MMS22L, MND1, MOK, MPP2, MRM2, MRM3, MRPL1, MRPL15, MRPL19, MRPL36, MRPL37, MRPL39, MRPL47, MRPS17, MRPS23, MRPS26, MRPS7, MSH2, MSH6, MYBBP1A, MYBL2, MYOF, NAA20, NANP, NAXE, NCAPH2, NCS1, NDUFAB1, NDUFAF2, NDUFAF4, NDUFV2, NIFK, NKG7, NME1-NME2, NOP2, NOPCHAP1, NUDCD1, NUDT8, NUFIP1, NUP107, OGFOD1, OIP5, OLA1, OTUD4, PA2G4, PAK1IP1, PANX1, PARK7, PC, PDCD1, PDIA6, PEMT, PER2, PGAM5, PGD, PGM2, PHEX, PHF5A, PHF6, PHKA1, PHLPP1, PKN3, PNO1, POLDIP2, POLE, POLR1A, POLR2K, POLR3K, POMP, POP1, POP7, POU2AF1, PPA1, PRDX1, PRDX4, PRELID1, PRIM1, PRIM2, PRMT5, PRPS2, PRSS23, PRXL2A, PSMA7, PSMB2, PSMB5, PSMC1, PSMC3IP, PSMD11, PSMD12, PSMD3, PTGES3, PTGFRN, PTMS, PTPDC1, PTPN11, PTRH1, PUDP, PVR, RABGGTB, RAD18, RAD23A, RAD51AP1, RARS1, RBM47, RFWD3, RGS16, RHPN2, RIBC2, RPGRIP1L, RPP25, RRM2, RRP15, RRP7A, RRP9, RRS1, RTCB, RUSC2, RUVBL1, SAA2, SAAL1, SACK1E, SASS6, SCCPDH, SCD, SCN4B, SEMA7A, SENP3, SETBP1, SFXN2, SFXN4, SGO1, SGPL1, SHC4, SIAH2, SINHCAF, SLBP, SLC16A1, SLC1A5, SLC25A22, SLC25A32, SLC25A33, SLC27A4, SLC29A1, SLC2A6, SLC31A1, SLC39A1, SLC3A2, SLC6A9, SLX9, SMAD1, SMC1A, SMN1, SMYD5, SNRNP25, SNRPC, SNRPG, SNX8, SORD, SPACA4, SPC24, SPINT1, SPRYD7, SPTSSA, SRPK1, SRPRB, STIL, STK3, STRAP, STRIP2, SUPT16H, TARS1, TCP1, TEAD4, TEDC2, TFAM, TFB2M, TGFBR3L, TIMELESS, TIMM17A, TIMM21, TIMM50, TMCC2, TMEM147, TMEM70, TMEM88, TMEM97, TNF, TNFAIP6, TNFRSF12A, TNFSF14, TNS3, TOMM22, TRAIP, TRIP10, TRMT5, TROAP, TSFM, TSLIG3B, TTC27, TTC4, TTC8, TTLL4, TUBB4B, TUBB6, TUFM, TWNK, TXLNA, TXNDC5, UBE2E2, UBE2M, UBE2T, UMPS, USP1, USP12, UTP6, VCP, VRK1, WDR3, WDR36, WDR43, WDR62, WNK2, XPO5, XRCC2, XRCC6, YIF1A, YRDC, YWHAG, ZDHHC9, ZMPSTE24, ZMYND19, ZNF232, ZW10, ZWINT
Column: mmc7.csv--ENSG00000286695_1

Genes (39): ADGRE1, AFAP1L2, AKAP5, ARHGAP10, ART3, ASB2, ATP1A4, BTNL3, C20orf204, CABLES1, CASQ1, CC2D2B, CDC50B, CEND1, CH25H, CHAMP1, CHRNA6, CXCR6, ENTPD1, EPB41L4B, FCRL3, FGFBP2, GFI1, GNB3, H2BC13, H4C12, IRF5, KIAA2012, LHX1, LUZP1, MIPEP, NDRG4, PTHLH, PTMA, RAB40A, RDM1, RIBC1, TNFRSF13C, ZNF280C
Column: mmc8.csv--ENSG00000234998_1

Genes (415): ABCF2, ABHD10, ACKR1, ACOT7, ACOX3, ADAM9, ADAMTS20, AFG2B, AGAP3, AHSA1, AK6, ALG14, ANAPC11, APLN, APOL1, ARL1, ARL3, ATP5MK, B3GNT5, BANF1, BCAR1, BCCIP, BMS1, BPNT2, BRME1, BUB1B, BUB1B-PAK6, BYSL, C11orf24, C11orf96, C1S, C1orf122, CACNG3, CALR, CAMTA1, CANX, CARD10, CASP7, CBLB, CCDC47, CCDC78, CCL5, CCNA2, CCNE2, CCNJ, CD160, CD276, CD40LG, CD63, CDC123, CDK7, CEACAM19, CEBPD, CENPH, CENPN, CENPV, CFAP20, CFAP263, CHAF1A, CHCHD3, CHN2, CIP2A, CKS1B, CLCN5, CLDN12, CLDND2, CMPK2, CNTF, COA4, COA7, COPG2, CORO1C, CPPED1, CR2, CRADD, CRTAM, CRYZL2P-SEC16B, CSF3, CXCL11, CXCL3, CYP21A2, CYP3A5, DAGLA, DBN1, DCAF13, DDX1, DDX55, DEPP1, DHX32, DLAT, DLL4, DNAJC2, DNAJC6, DOHH, DOK3, DPH3, DTX1, DUSP3, DYRK3, EFTUD2, EGR4, EI24, EIF1AX, EIF4EBP1, EIF5B, ELOC, ELOVL7, EN1, ERAL1, ESCO2, ETF1, EVI5, FAM187A, FASLG, FASTKD4, FBXO45, FOXRED2, GADD45GIP1, GAR1, GASK1B, GCSH, GDF11, GEMIN5, GFM1, GINS3, GJA4, GMNN, GNA11, GNAZ, GNB1L, GNL2, GOT1, GPATCH4, GPRIN1, GRIP2, GRWD1, GYS1, GZMB, GZMH, H2AZ1, HBS1L, HCCS, HDAC2, HDGFL3, HIBCH, HMGA1, HRH1, HSBP1, HSD17B12, HSPA14, IGLON5, IL17A, IL1B, IL22, IL31, IL36G, IL36R, IMMP2L, INSRR, IPO11, IPO7, JPT2, KCNJ14, KLF10, KLHDC7B, KLRC4-KLRK1, KNSTRN, L2HGDH, LACTB2, LAMB3, LILRB1, LIN9, LIPT2, LNP1, LSM3, MAD2L2, MAGOHB, MAIP1, MANSC4, MAOB, MCMBP, MDH1, MECR, MERTK, METRNL, MINPP1, MIOX, MLH1, MMACHC, MNAT1, MOK, MORF4L2, MRM2, MRPL15, MRPL19, MRPL21, MRPL36, MRPL37, MRPL39, MRPL4, MRPL40, MRPL46, MRPS17, MRPS2, MRPS23, MRPS7, MSH2, MSH6, MYDGF, MZT1, NAA20, NAA25, NAF1, NBL1, NCEH1, NDUFAB1, NDUFAF1, NDUFAF2, NGEF, NIFK, NIPAL4, NIPSNAP3B, NKG7, NKX6-3, NMB, NOL10, NPIPA8, NPM1, NR6A1, NSFL1C, NTN3, NUBP1, NUP107, NUP205, NUP37, NXT1, ORC6, OSTC, OTUD4, PA2G4, PAIP1, PANX1, PAQR3, PARK7, PCGF6, PES1, PEX3, PGBD1, PGBD5, PHF5A, PIGR, PIH1D2, PIK3CB, PLEKHH1, PNO1, POLA1, POLR1B, POLR2D, POLR2K, POLR3K, POMP, POP7, POU2AF1, PPARG, PRC1, PRDX1, PRDX3, PRIM1, PROK2, PROSER2, PRR9, PRRG1, PRSS54, PSMA4, PSMA5, PSMB7, PSMC2, PSMD12, PSMD2, PSMG1, PSTPIP2, PTK7, PTRH2, PTX3, PUDP, RAB20, RAB23, RAB27A, RAD54L, RANBP1, RARS1, RASL10B, RASSF4, RCC1, RCN3, REXO5, RIDA, RIOK1, RNF223, ROBO4, RPP25, RRP15, RRP9, SAMD11, SEC16B, SEC61B, SF3B6, SIGLEC10, SIRPA, SLAMF8, SLBP, SLC15A3, SLC25A15, SLC30A9, SLC35D4, SLC35G2, SLC49A3, SLC6A17, SMAD1, SMIM30, SMIM45, SMN1, SMPDL3A, SMYD5, SNRPC, SNRPF, SOWAHC, SOX7, SP5, SPACA3, SPDL1, SPR, SPRYD7, SPTBN4, SPTSSA, SRD5A3, SRP68, SRPK1, SRXN1, SSBP1, SSRP1, STARD3NL, STOML2, SYNCRIP, SYT3, TAF13, TAGLN3, TBC1D12, TBL3, TBX21, TCEAL4, TDRD9, TFAM, TFB2M, TGIF1, TGM5, THNSL1, TICRR, TIMM10, TIMM13, TIMM21, TIMM50, TMEM130, TMEM151B, TMEM170B, TMEM208, TMEM278, TMEM70, TNFAIP2, TNFRSF12A, TOE1, TOMM6, TONSL, TOP1MT, TRAF4, TRAP1, TRIP6, TRMT1, TRMT5, TSFM, TTC23, TUBA1C, TUBB, TUBB2B, TUBB6, TWNK, UBA6, UBE2L3, UBE2L6, UBE2M, UBE2S, UBE2T, UBE2V2, UBE3D, UQCC4, UQCRQ, URB2, USP14, VDAC2, VRK1, VRK2, WDR4, WDR41, WDR76, WHRN, XPO5, XXYLT1, YBX1, YWHAE, ZBTB10, ZBTB47, ZMPSTE24, ZNF165, ZNF584, ZNHIT2
Column: mmc9.csv--ABCF1

Paper: PMC11647616
